Gene lists read by software from the paper's tables and supplementary files (Rummagene). Names were converted to human gene symbols, whatever the organism studied; row order is not kept.

Genes (79): MBP, BCKDHB, HEPACAM, ABAT, ARSA, ETHE1, HTRA1, FOLR1, GIGYF2, APBB2, DBT, BCKDHA, HYCC1, GALE, ACTA2, ADH1C, MPZ, ECM1, GFAP, DNAJC6, DDC, LMBRD1, GLB1, COA5, GALC, FASTKD2, MPV17, ABCD1, GAN, FUCA1, CYP27A1, MTRR, CSF1R, MLC1, EIF2B5, AIMP1, ERCC8, EIF2B2, MMAB, BCS1L, ASPA, MMACHC, AARS2, HSPD1, EIF2B4, EIF2B3, DLD, GJC2, GBA1, MMAA, GJB1, ALDH3A2, GALT, EIF4G1, FKTN, COX15, ETFDH, GALK1, ISG15, CLCN2, COX6B1, FA2H, GABRG2, FOXRED1, EIF2B1, CHM, LMNB1, HTRA2, MCCC1, MGP, ERCC6, ETFA, ACOX1, DARS2, L2HGDH, DNAJC13, ETFB, CTC1, MMADHC
Column: DataSheet1.docx-0-Gene
Caption: Click here for additional data file

Genes (80): NDUFA10, NDUFAF4, NDUFA11, PTCH1, RNASEH2A, NDUFA2, NDUFS2, POLR3B, NOS3, TYROBP, NDUFA9, SDHAF1, PLP1, NDUFS4, PLA2G6, PSEN2, TUBB4A, UCHL1, SNCA, NDUFAF3, SDHA, SLC16A2, RASA1, PEX19, PEX13, POLR3A, PEX12, NDUFS6, PEX26, NR0B1, NOTCH3, NDUFS7, PRKN, PEX16, NDUFV2, TREX1, OCRL, MMUT, PLAU, PC, RNASEH2C, TBP, NUBPL, SURF1, NDUFA1, PDGFRB, SUMF1, NDUFA12, XPR1, TREM2, NDUFAF1, SLC20A2, PEX14, PAXIP1, PEX6, RNASET2, PSAP, SOX10, NDUFAF6, PEX5, PARK7, PEX1, TUFM, PEX2, NDUFV1, SCP2, SAMHD1, NDUFAF2, SLC19A3, NDUFB3, PINK1, NDUFS3, NDUFS1, RNASEH2B, PEX7, PEX10, PRNP, PEX3, TYMP, NDUFS8
Column: DataSheet1.docx-0-Gene_1
Caption: Click here for additional data file

Paper: PMC9289103
